Paper: PMC7346258
Source: Rummagene, which extracts columns of genes from supplementary tables. Genes are given as human symbols even where the study used another organism, and not in the table's order.

Column: ao0c01740.nxml--case
Caption: 200–220 fs for all firing angle of all B, C and D cases (see **Table 2**)  Shooting Angle, Required Time for Collision, Maximum Kinetic Energy, and Maximum Induced Magnetic Moment of the Ni–MoS2 SystemDC1C2C3C4C5C6C7C8C9C10B1B2B3B4B5B6B7B8B9B10average
Genes (12): C12orf57, C2, C3, C4A, C5, C6, C7, C9, CD80, ENPP3, NDUFA2, PLEKHM1
